Paper: PMC9667524
Source: Rummagene, which extracts columns of genes from supplementary tables. Genes are given as human symbols even where the study used another organism, and not in the table's order.

Column: JCMM-26-5590.nxml--Gene_name; JCMM-26-5590.nxml--Symbol
Caption: the strength of the connection between the targets and autophagy. As shown in Table **2**  Scores of nine hub targets evaluated by VarElectAKT1MAPK14MAPK1HSPA8EGFRHSP90AA1SRCHSPA1AHSP90AB1
Genes (9): HSPA1A MAPK14 HSPA8 AKT1 SRC HSP90AA1 HSP90AB1 MAPK1 EGFR
